Paper: PMC6258504
Gene lists read by software from the paper's tables and supplementary files (Rummagene). Names were converted to human gene symbols, whatever the organism studied; row order is not kept.

Column: pcbi.1006569.s001.docx-0-Interaction
Caption: (Fig 1A) we include published gene expression studies and genetic perturbations of arch development (**S1**)  Microscopic dissociation parameters.The microscopic dissociation constants pi used to generate the mandibular gene regulatory network (GRN) for dorsal-ventral (D-V) patterning and the literature references on which the interactions are based (see Fig 1A and Eqs 1–3).(DOCX)  Click here for additional data file
Genes (3): EXOSC10 EXOSC2 EXOSC9
